Paper: PMC8266822
Source: Rummagene, which extracts columns of genes from supplementary tables. Genes are given as human symbols even where the study used another organism, and not in the table's order.

Column: 41598_2021_Article_93789.nxml--UA
Caption: PPI network, perform module analysis, and visualization. Consequently, we developed a PPI network bearing **2**  Top five hub genes identified from the PPI networksGenePPARGMAPK1MMP9AGTTGFB1
Genes (20): ARSD, CMPK2, CYRIA, DOK4, FASTKD2, GCAT, GCH1, HPCAL1, JCHAIN, LIN37, LPIN2, LRRFIP1, MS4A1, MYL6, OAS2, PGLYRP1, RAD51C, RASSF2, RTN3, SLC39A9

Column: 41598_2021_Article_93789.nxml--Unnamed_3
Caption: PPI network, perform module analysis, and visualization. Consequently, we developed a PPI network bearing **2**  Top five hub genes identified from the PPI networksGenePPARGMAPK1MMP9AGTTGFB1
Genes (10): ARSD, CMPK2, FASTKD2, GCH1, HPCAL1, JCHAIN, MS4A1, OAS2, RAD51C, SLC39A9

Column: 41598_2021_Article_93789.nxml--Unnamed_4
Caption: PPI network, perform module analysis, and visualization. Consequently, we developed a PPI network bearing **2**  Top five hub genes identified from the PPI networksGenePPARGMAPK1MMP9AGTTGFB1
Genes (18): ATXN7L1, BPTF, F10, GPRC5C, KRI1, LALBA, LDB2, MTMR2, NDC1, P3H2, PURA, RAB11FIP4, RRM2, SLC35A4, SRI, SSX3, STS, TBX19

Column: 41598_2021_Article_93789.nxml--Unstable_angina_related_genes
Caption: PPI network, perform module analysis, and visualization. Consequently, we developed a PPI network bearing **2**  Top five hub genes identified from the PPI networksGenePPARGMAPK1MMP9AGTTGFB1
Genes (5): APP, CD40, CD40LG, MAPK3, MMP9

Column: 41598_2021_Article_93789.nxml--Unnamed_2
Caption: PPI network, perform module analysis, and visualization. Consequently, we developed a PPI network bearing **2**  Top five hub genes identified from the PPI networksGenePPARGMAPK1MMP9AGTTGFB1
Genes (5): AGT, MAPK1, MMP9, PPARG, TGFB1
